Paper: PMC9118643
Gene lists read by software from the paper's tables and supplementary files (Rummagene). Names were converted to human gene symbols, whatever the organism studied; row order is not kept.

Column: 12864_2022_8610_MOESM10_ESM.xlsx-Sheet1-Unnamed_0
Caption: numbers of cis-element identified in individual genes varied between 2 and 6 (Additional file **10**)  Additional file 10: Table S9. Full name and gene family of predicted transcription factors
Genes (105): AEBP2, AR, ARID3A, BARX2, BHLHE40, BMI1, BRD4, BRD7, BTAF1, CDK8, CDK9, CHD1, CREB1, CREBBP, CTBP2, E2F4, EHF, EP300, EPAS1, EPOP, ERG, ESR1, EZH2, FLI1, FOS, FOXA2, FOXG1, FOXI1, FOXJ2, FOXK1, FOXK2, FOXM1, FOXP1, FOXP4, GLI2, HDAC2, HES4, HIF1A, HSF1, IRF1, IRF3, IRF5, JUN, JUND, KDM1A, KDM5B, KLF1, KLF15, KMT2A, MAZ, MECOM, MYB, MYC, NFATC1, NFYA, NFYB, NFYC, NOTCH1, NR1H2, NR1H3, NR6A1, PCGF2, PLAG1, POLR3A, POU5F1, PRKDC, PURA, RBCK1, RBL2, RELA, REST, RFX5, RREB1, SMAD1, SMAD4, SMARCA4, SP1, SP2, SP3, SP4, SP7, SPI1, SRC, SREBF1, SRF, SUZ12, TAF1, TBL1XR1, TCF4, TF, TFDP1, TP53, TRIM24, USF1, USF2, VEZF1, ZBTB10, ZBTB33, ZBTB7B, ZNF143, ZNF148, ZNF263, ZNF281, ZNF384, ZNF92
